Paper: PMC12389270
Source: Rummagene, which extracts columns of genes from supplementary tables. Genes are given as human symbols even where the study used another organism, and not in the table's order.

Column: nutrients-17-02678.nxml-Table_4-Unnamed_0
Genes (11): BHMT2, CASP8AP2, CYP26B1, GCK, HSPA4L, MBD3L3, PSTPIP1, PTPRCAP, RAB25, SGMS2, TH

Column: nutrients-17-02678.nxml-Table_5-Unnamed_0
Genes (13): ASL, DHRS4, DRAM1, FNDC1, HKDC1, NANS, NDOR1, PLAAT2, SAA1, SGMS2, TALDO1, TNFSF14, UNG

Column: nutrients-17-02678.nxml-Table_6-Unnamed_0
Genes (9): CDK2AP2, CNTN1, GAPDH, HSPB2, HSPB8, HSPB9, MLNR, POLR3F, WNT1

Column: nutrients-17-02678.nxml-Table_7-Unnamed_0
Genes (9): ALDH3A2, CCNA1, COX4I1, CYP26C1, ENO4, IL15, KCNQ1, KIF2B, MT1M

Column: nutrients-17-02678.nxml-Table_9-Unnamed_0
Genes (12): APOL5, CABP4, CDH4, CNTN1, COL20A1, CSF3, CTSW, DUS2, LY6G6F, MPG, NCAM1, NDUFB10
